Gene lists read by software from the paper's tables and supplementary files (Rummagene). Names were converted to human gene symbols, whatever the organism studied; row order is not kept.

Genes (94): GREM2, LOXL1, ABHD5, SPINT1, PARD3B, TP53INP1, HLA-DPB1, DBP, DHX58, YPEL2, CELSR2, SLC25A12, JAK3, PI15, NOP16, SH3BP2, RRAD, MARCHF4, RAB3D, TSC22D3, HELZ2, GLIPR1, SREBF1, PTGDS, MX1, CSF1, IFI27, DRGX, RGPD1, IL7R, IFI6, QPRT, NAT14, KLF9, IRF9, MFSD6, AMOTL2, VCAM1, CALD1, C1RL, ADAMTS6, HLA-DRA, KLHL24, SERPINB2, NRP2, SORBS2, SLC3A2, CFB, RANBP3L, B3GALT5, CCN1, HLA-DMB, BCL3, PLEKHA4, ABCC3, ANKFN1, AEN, TJP3, FAM171A2, TMEM129, SBK1, LTBP3, GAS7, CLSTN3, HLA-DQA1, DKK1, CCN2, HLA-F, SEMA6B, HLA-DOA, ABL2, TRIB2, LINGO2, C1R, CHRNA9, RELT, H6PD, DDIT4, DEPP1, CRIP2, ODC1, JUP, LAMA5, SLC33A2, APOL6, HSPE1-MOB4, BEAN1, IQSEC2, ANKRD1, WDR49, PNRC1, SH2D5, STEAP1B, CD74
Column: TCA-16-e70091-s002.xlsx-Sheet1-Gene_ID

Paper: PMC12093248
